Paper: PMC12666666
Gene lists read by software from the paper's tables and supplementary files (Rummagene). Names were converted to human gene symbols, whatever the organism studied; row order is not kept.

Column: 24895Supplementary_table_2.xlsx-Sheet1-gene; 24895Supplementary_table_3.xlsx-Sheet1-gene
Genes (980): AADAC, AAK1, ABCD3, ABCG2, ABL2, ACAA1, ACADM, ACMSD, ACOT13, ACOX2, ACP1, ACSL1, ACTR2, ACTR3, ACY1, ADAM15, ADAM17, ADD1, ADH1A, ADH1B, ADH1C, ADH4, ADH5, ADH6, ADI1, ADIPOR1, AFM, AGMAT, AGT, AGXT, AHSG, AIF1, AIMP1, AK2, AK4, AKIRIN2, AKR1A1, AKR7A2, AKR7A3, ALAS1, ALB, ALCAM, ALDH1L1, ALDH4A1, ALDH5A1, ALDH7A1, ALG14, ALG3, AMD1, AMT, ANGPTL3, ANKRD28, ANKRD37, ANP32E, ANXA4, ANXA5, ANXA6, ANXA9, AOX1, AP2M1, APCS, APOA2, APOB, APOM, AREG, ARF1, ARHGAP29, ARID4B, ARID5A, ARL4C, ARL6IP5, ARL8B, ARPC2, ARPC4, ARPC5, ARRDC3, ASH1L, ATF3, ATIC, ATOX1, ATP1A1, ATP1B1, ATP1B3, ATP5IF1, ATP5MC3, ATP5ME, ATP6V0B, ATP6V0E1, AURKAIP1, BAG2, BASP1, BCAS2, BCHE, BCL10, BDH1, BHLHE40, BHMT, BHMT2, BIN1, BOLA3, BPHL, BRD2, BRIX1, BTD, BTG2, BTN3A2, C1QA, C1QB, C1QC, C1orf115, C1orf162, C1orf21, C1orf54, C1orf56, C2, C4BPA, C4BPB, C6, C8A, C8B, CACYBP, CALHM6, CALM2, CAMK1, CAMK2N1, CAMTA1, CANX, CAP1, CAPG, CAPN2, CAPZA1, CAPZB, CASP3, CAVIN2, CCDC167, CCDC50, CCDC88A, CCL20, CCN1, CCNB1, CCND3, CCNH, CCNI, CCNL1, CCT3, CCT5, CD14, CD164, CD2, CD24, CD302, CD46, CD47, CD48, CD52, CD53, CD55, CD58, CD74, CD83, CD86, CDC20, CDC42, CDC42BPA, CDC42SE1, CDC42SE2, CDKN1A, CDKN2C, CDO1, CENPF, CERS2, CFB, CFH, CFHR1, CFHR2, CFHR3, CFHR5, CFI, CFLAR, CHD1, CHI3L1, CHIC2, CHMP3, CHPF, CHST13, CKS1B, CLDN1, CLDND1, CLIC1, CLIC4, CLK1, CMBL, CMC1, CMSS1, CMTM6, CMTM7, CMTM8, CNIH4, CNN3, CNOT6L, CNPY3, COA6, COLEC11, COQ10B, COQ8A, COX20, COX5B, COX7A2, COX7A2L, COX7B2, COX7C, CP, CPE, CPEB4, CPN2, CPS1, CREBRF, CREG1, CRP, CRTAP, CRYZ, CSF1R, CSNK2B, CSRNP1, CSRP1, CSTA, CTNNA1, CTNNB1, CTSS, CUTA, CXCL1, CXCL10, CXCL2, CXCL3, CXCL8, CXCR4, CXXC5, CYP27A1, CYP2J2, CYP4A11, CYP8B1, CYSTM1, CYTIP, DAB2, DAP, DBI, DCAF6, DCK, DDAH1, DDAH2, DDX1, DEGS1, DHCR24, DHRS3, DIO1, DNAJB11, DNAJB4, DNAJC19, DNASE1L3, DNPH1, DNTTIP2, DPM3, DRAM2, DSP, DST, DUSP1, DUSP10, DUSP2, DUSP23, DYNC1I2, DYNC1LI1, EBNA1BP2, ECE2, ECHDC2, ECI2, EEF1A1, EEF1B2, EFCAB14, EFHD2, EFNA1, EGLN1, EGR1, EHHADH, EIF1B, EIF4A2, ELF3, ELL2, EMC3, EML4, ENAH, ENO1, ENSA, EPAS1, EPHX1, ERI3, ERLEC1, ERRFI1, ESPN, ETNK2, EVA1A, F12, F13B, F5, FAAP20, FABP1, FABP3, FAM114A1, FAM162A, FBXO2, FCER1G, FCGR2A, FCGR2B, FCGR3A, FDPS, FETUB, FEZ2, FGA, FGB, FGFR4, FGG, FGGY, FH, FILIP1L, FKBP5, FLNB, FLOT1, FMO3, FMO5, FN1, FNBP1L, FNIP2, FOSL2, FOXP1, FRG1, FRMD4B, FUCA1, FYB1, FYN, FZD5, G0S2, G3BP2, GALE, GALM, GBP1, GBP2, GBP4, GC, GCA, GCC2, GCLC, GCLM, GGCX, GLB1, GLMP, GLO1, GLRX, GLRX2, GLUL, GLYCTK, GMNN, GNAI2, GNG12, GNG5, GNL3, GNMT, GNPDA1, GOLIM4, GOLT1A, GPBP1, GPR137B, GPSM3, GPX1, GPX3, GSTA1, GSTA2, GSTA4, GSTM3, GSTM4, GTF2B, GTF3C6, GUK1, GYPC, GZMA, GZMK, H1-10, H1-2, H2AC6, H2AZ1, H3-3A, H4C3, HAAO, HACL1, HADH, HADHB, HCLS1, HDAC1, HDAC2, HDLBP, HES1, HES4, HEXB, HGD, HIGD1A, HINT1, HJV, HLA-A, HLA-B, HLA-C, HLA-DMA, HLA-DMB, HLA-DPA1, HLA-DPB1, HLA-DQA1, HLA-DQA2, HLA-DQB1, HLA-DRA, HLA-DRB1, HLA-DRB5, HLA-E, HLA-F, HLTF, HMGA1, HMGB2, HMGCL, HMGCS1, HMGCS2, HMGN2, HNMT, HNRNPA0, HNRNPDL, HPCAL1, HPGD, HRG, HSD11B1, HSD17B11, HSD17B13, HSD17B4, HSD17B7, HSD17B8, HSP90AB1, HSPA1A, HSPA1B, HSPA6, HSPA9, HSPD1, HSPE1, HSPG2, HYAL1, HYAL2, HYI, IARS2, ID2, ID3, IDH1, IER3, IER5, IFI16, IFI6, IFRD2, IFT25, IFT57, IGF2BP2, IGFBP2, IGFBP7, IGSF8, IL17RB, IL1B, IL1RN, IL6ST, IL7R, ILF2, IMPDH2, IQGAP2, IRF1, IRF6, ISG15, ITGA1, ITGA6, ITGAV, ITIH1, ITIH3, ITIH4, ITM2C, ITSN2, IVNS1ABP, JAK1, JCHAIN, JTB, JUN, KCTD3, KHK, KLF15, KLHL5, KNG1, KRTCAP2, KYNU, LAMTOR2, LAMTOR5, LAP3, LAPTM4A, LAPTM5, LCP2, LEAP2, LECT2, LEPR, LEPROT, LIMS1, LMAN2, LMNA, LMO4, LPIN1, LPP, LRRC42, LRRFIP1, LRRFIP2, LSM6, LST1, LTAP1, LTB, LY86, LYAR, LYPLAL1, MACF1, MACROH2A1, MAD2L2, MAGEF1, MAGOH, MAN1A1, MANF, MAP1B, MAP3K13, MAP4, MAP4K4, MAP7D1, MARCKS, MARCKSL1, MASP2, MAT2A, MBNL1, MCFD2, MCL1, MCUR1, MDH1, ME1, MEA1, MEF2C, MFSD1, MGAT1, MGAT4A, MGAT4B, MGLL, MGST2, MGST3, MIX23, MMUT, MOB1A, MOB4, MORN2, MPC2, MRPL14, MRPL19, MRPL24, MRPL36, MRPL37, MRPL47, MRPL55, MRPS14, MRPS15, MRPS18B, MRPS21, MSMO1, MST1, MTARC2, MTCH1, MTHFD2, MTHFD2L, MTTP, MUC13, MXD1, MYLIP, MYLK, MYO1B, MYO6, MZB1, MZT2A, MZT2B, NABP1, NADK2, NAGK, NASP, NAT8, NAXE, NBEAL1, NCBP2AS2, NCKAP1, NDFIP1, NDUFA2, NDUFAF2, NDUFB3, NDUFB4, NDUFB5, NDUFC1, NDUFS2, NDUFS4, NDUFS5, NDUFS6, NECAP2, NEDD9, NELFE, NENF, NEU1, NFE2L2, NFIA, NFKB1, NFKBIE, NFKBIZ, NHP2, NICOL1, NID1, NIT2, NKTR, NOL7, NOP16, NOP58, NPL, NPM1, NQO2, NR0B2, NR1I3, NR3C1, NR4A2, NUCKS1, NUDC, NUDT16, OCIAD2, OCLN, ODF2L, OLA1, OPN3, OSBPL9, P4HA2, PABPC4, PAICS, PAIP1, PALLD, PAPSS1, PARP1, PBXIP1, PCBP1, PCCB, PDCD6, PDCD6IP, PDCL3, PDE4B, PDE4DIP, PDIA6, PDLIM3, PDLIM5, PDZK1, PDZK1IP1, PEA15, PECR, PFDN2, PFDN6, PFN2, PGD, PGM1, PGRMC2, PHACTR1, PHGDH, PID1, PIK3R1, PIM1, PINK1, PLA1A, PLA2G7, PLCXD2, PLEK, PLEKHB2, PLK2, PLK3, PLOD1, PLOD2, PLPP1, PLPP3, PLSCR1, PMF1, PMVK, PNKD, PNRC1, POLR1H, POLR2H, PPA2, PPARG, PPCS, PPIC, PPP1CB, PPP1R18, PPP1R2, PPP2CA, PPP3CA, PPT1, PRCC, PRDM1, PRDX1, PRDX6, PRELID1, PRG4, PRKAB2, PROC, PROS1, PROX1, PRPF38B, PRRC2C, PSMB2, PSMB4, PSMB9, PSMD4, PSMG4, PTMA, PTP4A1, PTPRC, PTPRF, PTTG1, PXDC1, PYURF, QDPR, RAB10, RAB13, RAB17, RAB4A, RACK1, RAMP1, RANBP2, RAP1A, RAP2B, RASGEF1B, RBM47, RBM8A, RBMS1, RBP1, RBP7, RBPJ, REL, RER1, RFC4, RGS1, RGS14, RGS2, RGS5, RHOA, RHOB, RHOBTB3, RHOC, RHOH, RIOX2, RIT1, RND3, RNF115, RNF13, RNF130, RNF144B, RNF145, RNF149, RNF5, RPF2, RPL10A, RPL14, RPL15, RPL22L1, RPL24, RPL29, RPL31, RPL32, RPL34, RPL35A, RPL37A, RPL39L, RPL5, RPS14, RPS18, RPS23, RPS27, RPS27A, RPS3A, RPSA, RRAGD, RRM2, RSRP1, RTKN, RTN4, S100A10, S100A11, S100A13, S100A16, S100A4, S100A6, S100A9, S100P, SAR1B, SCARB2, SCCPDH, SCGN, SCP2, SDC1, SDF4, SDHA, SDHC, SELENBP1, SELENOK, SELENOP, SEPTIN10, SEPTIN11, SERBP1, SERINC2, SERP1, SERPINB1, SERPINB6, SERPINB9, SERPINC1, SF3B4, SF3B6, SH3BGRL3, SH3BP5, SH3GLB1, SIAH2, SKIL, SLBP, SLC1A3, SLC20A1, SLC22A7, SLC25A33, SLC25A4, SLC2A2, SLC38A3, SLC39A1, SLC40A1, SLC50A1, SLC51A, SLC66A3, SLC75A1, SMAP2, SMIM1, SMIM14, SMYD2, SNRPC, SNRPE, SNX2, SNX3, SNX7, SOAT1, SORBS2, SOX4, SP100, SPAG16, SPARC, SPARCL1, SPATS2L, SPCS1, SPCS3, SPINK1, SPON2, SPP1, SPP2, SPR, SPRY1, SPSB1, SPTBN1, SQSTM1, SRP9, SRSF7, SSR3, ST6GAL1, STAT1, STK17B, STMN1, STRADB, STX12, SUB1, SUCLG1, TAF7, TAF9, TAGLN2, TANK, TAP1, TARS1, TBCA, TBCC, TCEA3, TDO2, TENT5A, TF, TFG, TFPI, TFRC, TGFBI, TGFBR2, THEMIS2, TINAGL1, TIPARP, TIPRL, TKT, TLCD4, TM4SF1, TM4SF4, TMA7, TMCC1, TMCO1, TMEM14A, TMEM14B, TMEM14C, TMEM165, TMEM37, TMEM45A, TMEM53, TMEM9, TMF1, TMSB10, TNFAIP8, TNFRSF14, TNFRSF1B, TNFSF10, TOR1AIP2, TP53I3, TPM3, TPR, TRA2B, TREM2, TSPYL1, TSTD1, TUBA4A, TUBB, TUBB2A, TUSC2, TXNIP, UAP1, UBD, UBE2B, UBE2D2, UBE2D3, UBE2E1, UBE2E2, UBE2J1, UBE2T, UGDH, UGP2, UGT2B10, UGT2B11, UGT2B15, UGT2B4, UGT2B7, UGT3A1, UQCC2, UQCC5, UQCRC1, UQCRH, UQCRQ, UROD, USP1, VAMP3, VAMP5, VAMP8, VCAM1, VDAC1, VEGFA, VGLL4, VIL1, VWA1, WASF2, WIPF1, YBX1, YPEL5, YWHAQ, ZBTB38, ZC3H12A, ZEB2, ZFP36L2, ZMAT2, ZNF593, ZSCAN31
